Gene lists read by software from the paper's tables and supplementary files (Rummagene). Names were converted to human gene symbols, whatever the organism studied; row order is not kept.

Genes (9): AXIN2 CDH1 EPCAM KRT18 KRT8 RAB25 RNF43 S100A6 TNS4
Column: main.pdf-4-Top-10_inception

Genes (10): GRIPAP1 HLA-DRA LSM4 PGM3 SERPINE1 SMAP1 SYNM TMEM238 TRIP12 TSPO
Column: main.pdf-4-Top-10_GAT

Genes (36): ACO1 ACTA2 BPNT2 C1S CALD1 CDH11 COL12A1 COL3A1 COL5A2 COL6A2 CRYAB DCN DES DPYSL3 FOSB G0S2 GLYAT GREM1 ID3 IGFBP4 ING1 LIMS2 N4BP2L2 PCOLCE POSTN PTAR1 RABL3 SERPINF1 SORBS1 SPARCL1 SPRY2 STXBP3 SYNM TPM2 WIPF1 YY1AP1
Column: mmc1.docx-2-Ground_Truth
Caption: Supplementary material

Paper: PMC10127126
